Paper: PMC3908725
Gene lists read by software from the paper's tables and supplementary files (Rummagene). Names were converted to human gene symbols, whatever the organism studied; row order is not kept.

Column: kft258.pdf-2-Oligo_ID
Genes (21): GSTO1, GSTO2, GSTP1, GSTT1, GSTT2, GSTT4, GSTZ1, MGST1, MGST2, NR1I2, PAPSS1, PAPSS2, SULT1A1, SULT1B1, SULT1C2, SULT1C3, SULT1E1, SULT2A1, SULT2B1, SULT4A1, SULT6B1
